Paper: PMC5749745
Source: Rummagene, which extracts columns of genes from supplementary tables. Genes are given as human symbols even where the study used another organism, and not in the table's order.

Column: pone.0190086.s003.xlsx-Predicted_miR-34a_Targets-S3_Table_Down-regulated_transcripts_fold_change_-1_4_containing_consensus_binding_sites_for_miR-34a
Caption: cells, demonstrating that the miR-34a-downregulated genes are enriched for direct targets of this miRNA (**S3 Table**)  Predicted miR-34a target genes down-regulated with miR-34a expression in canine OSA8 cells.Computer-aided bioinformatics algorithms (TargetScan, miRanda. MiRWalk, miRDB) were used to identify predicted miR-34a target genes containing putative miR-34a binding sites within their 3’-UTR. 150 genes that were significantly down-regulated (fold change ≤ -1.4, p-value < 0.05) following enforced expression of miR-34a in OSA8 cells were found to contain consensus binding sites for miR-34a using in silico miRNA prediction tools.(XLSX)  Click here for additional data file
Genes (150): ABCA1, ACSL4, ACTL8, ADRA1D, AKAP6, AKAP7, AKTIP, ALDH1L2, ALX3, AMER1, ANKRD1, ARHGAP26, ARHGAP31, ARHGAP36, ARID5A, ASTN1, B3GAT3, BACH2, BMAL2, CA12, CCN1, CLDN1, CMPK2, CPA4, CRABP2, CREB3L1, CREB5, CRY2, CYLD, DAAM1, DAB1, DCBLD1, DNM3, DTNA, DUSP4, EFNB3, EMP1, ERG, FAM110B, FAM76A, FLVCR2, FNDC3B, FRMD4A, FZD5, GABRA3, GALNT15, GATA3, GBP5, GCH1, GRB10, GSTM3, GUCY1A1, HAVCR2, HEG1, HIPK2, HLF, HNF4G, HSPB6, HTR2C, IGF2BP2, IL1RN, IL7R, INTS6L, IRAG1, JAG1, KCNA3, KCNH7, KIAA1217, KLF12, KLF4, KLF7, KLHDC8B, LMO4, LTBP2, LUZP4, MCIDAS, MEAK7, MED19, METTL4, MICAL2, MMP25, MYLK, MYRIP, NHS, NIN, NPEPL1, OAS3, OLIG2, OSGIN2, PADI2, PAX7, PCLO, PEG10, PEX11G, PFKFB3, PHF21A, PKIA, PLPP5, PPP2R3A, PRDM6, PSD4, PTPRB, PTPRD, PTPRR, QKI, R3HCC1L, RAB7B, RAI14, RELN, RGS3, RIGI, RNF144B, RNF152, RNF41, SAMD4A, SEMA3E, SLC1A4, SLC26A7, SLC38A1, SLCO3A1, SLITRK4, SP7, SPON1, ST6GAL1, STK17A, STK32A, STK38L, SYT11, SYT13, SYT4, TANC2, TGFB3, TGM2, THRB, TMEM255A, TNFSF15, TRDMT1, TRIM9, TRMT61A, TRPM3, TWIST2, UBE2QL1, UROS, VEGFA, XIRP1, XYLT1, ZC3H6, ZEB1, ZNF280B, ZNF831

Column: pone.0190086.s002.xlsm-final_test_results-from_DeSeq-S2_Table_Differentially_expressed_transcripts_fold_change_1_5_or_-1_5_in_canine_OSA8_cells_overexpressing_miR-34a
Caption: 99 gene transcripts when compared to control OSA8 cells (Fig 4, p ≤ 0.0001; **S2 Table**)  Gene transcripts altered by miR-34a overexpression in canine OSA8 cells.Gene transcripts differentially expression in canine OSA8 cells expressing empty vector (EV) or miR-34a as determined by one-way ANOVA comparison test (p < 0.0001).(XLSM)  Click here for additional data file
Genes (104): ADAMTS14, ADCY2, AKAP6, AMER1, ANGPTL4, ARMCX2, ASAH1, ATAD1, BRINP2, C11orf24, CASP14, CCDC172, CHAC1, CHST2, CNTN2, COA1, COL9A2, COLEC12, CREB3L1, CREBZF, CRTAC1, CTPS2, CUBN, CYP2S1, DEF6, DIPK1B, DNAJC1, DNM3, DPT, EFNB3, EYA4, FAM111A, FAM3C, FAS, GABRA3, GAP43, GATA3, GNB3, GPR85, GPRIN1, GRIK5, GUCY1A1, HHIP, HIKESHI, HSPB6, INHBA, ITGA4, LHFPL3, LIPA, LOXL4, LTBP2, LUZP4, MAGEB16, MAGEB18, MAP3K7CL, MFAP5, MINPP1, NIPAL2, P3H2, P3H3, PAPSS2, PCDHB15, PCDHB2, PDE4B, PDPN, PEG10, PHTF2, PICALM, PLCB2, PRAME, PRSS23, PRTFDC1, PTEN, PTPRB, REEP2, RIPK3, RNF167, RSBN1L, SEC14L4, SELP, SGCE, SI, SLC13A5, SLC24A3, SLC2A10, SLC5A6, STK38L, STRA6, SYT4, TAGLN3, TCP11L1, TEX13A, TFPI2, THRB, TINAGL1, TMEM126B, TMEM200A, TMEM60, TNS4, VEGFD, ZNF280B, ZNF385B, ZNF454, ZNF793
